Paper: PMC11735407 (part 4 of 6)
Source: Rummagene, which extracts columns of genes from supplementary tables. Genes are given as human symbols even where the study used another organism, and not in the table's order.

Column: 41588_2024_2025_MOESM3_ESM.xlsx-S4-Unnamed_21
Genes (2138): SRCAP, BBX, NR2F1, DNASE1L1, SPTAN1, TAF8, ZNF142, HNRNPAB, CEP170, KRT80, TTC7A, DDX60L, TM2D3, CDKN1A, CSKMT, MAFG, HSPB1, PPP2R5A, RELB, CYP20A1, TASOR, CDK16, ZNF34, USP16, ATF7, LARP1, ILRUN, TSC22D1, NAA15, RALBP1, PRKG1, TMEM181, NCOR2, BDH1, TMEM9B, ANKMY1, SPIN1, UBIAD1, PTOV1, KMT5C, ZBTB35, ODF2L, DNMT1, STUB1, GLUD1, TUBA1C, ATXN1, ACTN1, SPOP, NME4, CDT1, CXCL3, SCN1B, ELP6, ARHGEF25, NUPR1, ACTG1, NRCAM, MAP3K8, RANGRF, PNPLA6, CYB561D2, BCL7A, GRID1, CCND2, SLC43A2, SPTBN1, SERINC5, POGZ, ZNF503, YBX1, PSMD2, LTAP1, CKB, POLE4, ZHX2, COMMD10, UBE2D4, B4GALT2, RNF44, PRKAR1A, NUDT3, GID8, EPAS1, NRG1, MGST1, RBM3, MED13L, PSMA4, EXD2, HTATSF1, PTPN3, MYL6, NAGPA, RPS2, FBXO7, ETV4, FAM228B, GDNF, FAM168B, PKP4, BMP4, MYH9, CDAN1, DNAJC17, MTMR9, SLIT2, ZBED5, PLK1, HSPA8, NME3, LRRC14, TEDC1, UBE2J2, NAALADL2, BLOC1S2, HDAC9, THUMPD1, ANKRD13D, PGBD2, FPGS, TMEM200B, CENATAC, CFAP410, CASD1, DPP9, MAP7D1, RUFY2, UHRF1, PIGT, ARAF, RPL12, PRR12, DYRK1A, CDK13, CUL4B, ARHGDIA, FZD7, LRP10, LSM12, ATP8B2, SRSF7, ACP6, CCN2, SPACA6, ACBD6, LDHA, MRPL51, ZNF33A, TRIO, CSRNP1, RAB10, FANCF, ARL6IP5, HDGFL3, UBA5, NAV2, FOSL2, HSP90AA1, KLC4, DDX31, DCAF6, INPPL1, ARMCX3, TP53I13, AURKAIP1, PHF13, CTBP2, VEGFC, HPS6, AOPEP, DOK1, FBXO8, SPRED2, BRD4, CHCHD1, EHMT2, TBL3, VIM, DMXL1, NDUFS5, SNX21, ARHGAP21, SLC38A1, HCFC1R1, PFN2, ADCK1, RNPEPL1, CNOT7, NR3C1, TRMT112, CSRP1, ZNF283, SLC7A6, RIN1, CHMP3, MRPL20, SLC6A8, SLC25A10, TRIM8, YTHDF2, ARID1B, ZBTB6, ARRDC3, RNPS1, HDAC7, DUSP14, ARID1A, CREB3L4, DIMT1, RRM2, DOLPP1, PPM1K, ZC3H14, NAB1, TSPAN15, FBXL8, ZDHHC2, FKBP2, MIB2, TNRC18, CCND1, CNPY3, HIVEP2, ZNF740, ENSA, AQP3, BAG2, IRF2BP2, CDYL2, UBE2D3, RNF217, DYNC1LI2, SPAG7, MTIF3, NFE2L2, UXT, PPP1CA, ZNF790, MED12L, P2RY2, MBNL1, CNOT2, DENND2A, LCOR, RUNX2, PAIP1, JADE3, NAP1L1, VANGL2, SIM2, ALKBH7, GCFC2, TLE5, CYB5D2, SRI, ERBIN, SLC43A3, XRN2, KIF1C, MNT, AGPS, ARF6, CTDNEP1, JMJD8, SCD, RIPK2, LOC730098, FOSB, MCTS1, ZNF532, ZNF114, MRPL43, SRRM2, DYNC2I2, ASF1A, L1CAM, GADD45B, DOCK8, CDK10, THRAP3, OAZ1, CD151, PDLIM4, EDIL3, ZNF398, MAST4, VEGFA, PTPN2, RAF1, PRSS16, CYP1B1, FADS1, LENG8, DET1, NR4A2, HOXA10, MAPKAPK2, TSPAN5, KIAA1614, ACD, MMS19, NIPAL1, HBP1, RAB6A, GSN, CCN3, SINHCAF, FLNA, PCDH10, PCSK6, WBP1, CENPN, EVA1C, PEX13, NR2F6, RTL6, TAF5, MAPK11, MAP3K2, ZNF827, SLC61A1, HUS1, TFIP11, FOXO1, EEF1E1, PCNX4, SLC12A4, ARL1, OTUB1, SREBF1, SCAF8, NEDD4L, ZIC1, TBCB, COQ10A, ADRA2C, PRDM15, JUP, RDX, MATCAP1, ALDH1A2, NUP160, SACK1H, USP22, PTPRK, AFAP1, EPB41L1, PATZ1, ANKRD52, RBX1, NREP, PPP1R3E, E2F1, SHC3, RAB17, PSMC5, NMD3, CDKN2C, RPRD1B, LRRC8A, WDR82, ZNF687, CHD4, TROAP, SPATA13, H2AC11, TCAF1, ABI3, CSE1L, SNUPN, LONRF1, UQCC2, ATG4B, MAGIX, MED11, HOXA11, IGF2BP2, LTBR, KLHL21, MYO18A, CSNK1D, SEC63, ZFP64, MTHFD1L, IBA57, FGF2, ZHX3, CLDN7, RCBTB2, ZNF41, TTC39A, AASDH, PAM, BANF1, TMEM167B, HNRNPU, MICAL2, TMEM135, BMAL2, DHPS, ZBTB21, BCL7B, UPF3A, TRAPPC13, GOLIM4, AEBP2, LIMD2, PPP1R12C, BCOR, MT-CYB, PAFAH1B2, HGS, GMEB2, FAM217B, PCIF1, KAT5, HRAS, LMNB1, PQBP1, EFHC1, ZMYND8, TNPO2, HMGA2, FZD2, BCAS4, ZNF511, AGPAT5, LRP8, TEAD3, HLA-C, ALDH16A1, MTMR10, TENT4A, CDC42BPA, ZC3H11A, MN1, GPX4, SLC4A2, FGF11, DDX23, TCF20, NRSN2, HS3ST5, ERLIN2, SF3B3, TSPAN31, CEP170B, F12, ITGB1BP1, SRSF5, FRMD5, ZNF423, SAMD4A, TMEM65, GTF3A, ZBTB7B, TRAF3IP2, KANK1, SMC1A, TUBA1A, STAT6, MAP3K6, ZNF75A, ZNF217, ZBTB26, USP53, PXDN, AFF4, MVP, PJA2, GREB1, LENG1, ZNF394, CNN2, PTS, SSNA1, PACSIN3, GTF2A1, ADAMTS6, QKI, FOXA1, TMEM214, TLCD1, ZHX1, STX16, STX3, CBX6, CLCF1, MBD3, PHLDB1, IMPACT, UBXN1, AHNAK2, H2AC6, KIFC2, SMC2, CGAS, ACVR1, EEF1A1, MRI1, NHSL3, GORASP1, EMP3, CTSO, SRPRA, CFAP418, ATG9A, PIK3C2B, ARID3A, DARS2, ZFHX4, DZIP1L, TRIP6, HNRNPF, SMARCB1, WIPI1, USP36, KANSL1L, TMEM53, MTCL2, TASOR2, SMG1, CYP27B1, RIPK1, TAGLN, GMNN, NUBP1, TUFM, XKR5, ATL2, HPS4, PEAK1, C2CD5, DDIT4, NSD3, TCP11L1, GATA6, S100A10, ETAA1, SOD1, STK11IP, LYRM2, SLITRK5, AP5S1, LYPLAL1, AP1G2, CHLSN, KLHL5, CCDC171, CYCS, MYO19, UBC, ZSWIM4, C1GALT1, MYO1E, ACSL3, PPIA, NOL3, ZMYM2, PRR7, PDF, DSP, DCPS, RABGEF1, CIC, NPM3, RHPN1, MBOAT1, GABPB1, B4GALT4, TTC31, FAM89B, PPFIA1, ERF, HIPK3, EIF4G2, DNAJB1, LARP4B, CUTA, TRPS1, ANLN, MIB1, BMP7, ARHGEF2, PTMA, PLCG1, DNAJC28, MAB21L1, SEPTIN9, CUX1, BTBD10, HDHD2, RSRC2, APOLD1, LRFN5, PDCD1LG2, HMCES, MON1B, SRRT, MAPK1IP1L, MGA, ZNF219, ANKLE2, TJP2, SLC2A12, IQGAP1, SPATA6, ZBTB38, ACYP2, MTCH1, CDK5R1, MKRN3, ZFPL1, SAT2, OPA3, PDK1, LIG1, PLAU, SMC4, AGA, ST3GAL1, KHDC1, C16orf46, TET3, BRD2, LPP, FSCN1, CBFB, IDH1, TENT4B, KCTD15, FLRT2, FOXP1, DNAJC9, CDKL1, ZFP36L2, SLC35C1, NCOA3, TSC22D2, OCIAD2, ASCC3, TFAP2A, IL6, CAMK2N1, TRAF4, DDX54, ZFAND6, UBE2Z, RAC3, TGIF1, GLI3, ADGRG1, GLI2, ASPSCR1, CAPN12, ARHGEF1, EPHA5, CHD9, TCEA1, NDUFAF6, SEMA4C, MGAT1, SIRT5, FAABTP, ABRACL, MFSD8, SLC6A9, YLPM1, HNRNPUL2, VDAC2, AAAS, NPDC1, REPIN1, RNF115, FBXL14, ZNF514, HSP90AB1, HDGF, PPFIBP1, FZD8, RBMS3, ATG3, P3H3, LDLRAD4, C6orf47, SUB1, TEP1, CFL2, HDLBP, DECR2, ESR1, DUSP15, PPP1R15A, CIZ1, RMI2, ZNF787, PDLIM7, FRAT2, SERP1, COPG2, FASN, CKAP2, PPP1R26, PCID2, H4C8, PUF60, NINJ1, LMNA, MPP7, KPNB1, SOX6, NRP1, RNF31, JADE2, TCF7L2, GAPDH, FBRS, BCL2L11, COA7, CREM, DLX1, ACP7, PPP1R11, SPRYD7, NFIA, PAK1, POLDIP3, PHF12, TPM4, HYI, KLF4, KDM5B, SET, ANP32B, POC5, SLC35B1, XBP1, KIAA2013, LAMA2, RNF19B, ZSWIM5, WEE1, GRHL2, PTP4A2, SPPL2A, MTHFS, DBP, MTFR1L, INO80B, CCDC102A, ANP32A, PUM2, TM4SF19, SHARPIN, PPP4C, ATP8B3, PLIN3, USF1, BACH1, P3H1, CAMTA2, FAM193B, SGSM2, AKAP8, CYC1, SLC25A36, ZFP62, NRM, TXNIP, ZNF335, BTG1, COX5A, ABHD4, ZFP36, FLII, AFF1, HMGA1, ARF1, ST3GAL3, KEAP1, PVR, LNX2, RPS6, KRT7, RSRC1, PTPRF, SLC2A1, CZIB, SLC39A1, PRKRA, RMND5B, KANSL1, LATS1, MIDN, TRIM47, NFAT5, RPL5, SDF2L1, PA2G4, PAX8, CCDC50, APH1A, IFRD1, VPS4B, CDC5L, CSNK1G2, TLK1, ZNF414, CAP2, RECQL4, SLC52A2, HEXIM1, HSF1, PTMS, ZFX, METTL21A, POLRMT, SLC33A2, NEK7, BIN1, ZNF579, LOX, HOXB6, HS3ST3A1, BCAR3, DGKA, PLCB4, UCHL3, HOXA9, B3GLCT, RAB13, SOX9, DUSP22, RPS10-NUDT3, USP49, COX6C, ULK3, PSMA5, TUBB3, HERC3, PFKL, SPPL3, EIF4E2, NXPE3, AUP1, KCTD1, PKP3, PYGO1, NOP56, USP5, BRD3, BHLHE40, RCN1, SLC25A38, THSD4, GNA14, CCNH, TAF4, CCL2, CDK2AP2, INO80D, CDC42EP4, NPEPL1, EIF5, CDC7, TDRD3, PGPEP1, WDR7, RNF103, ISCA1, PSMD10, RBM18, CD55, TTYH3, PDCD10, FZD6, SLC22A4, PROSER3, DNAJB5, SENP7, TSPAN4, SVIL, NIPSNAP3A, WDR46, TAF5L, CLDN4, RNF168, TAGLN2, MAF, SMC6, PAN2, RAD23A, MTCL1, CSTB, CLSTN3, SRF, CARD18, CREBL2, SLC25A5, OGG1, CHST10, SLC26A6, SUPT4H1, GDF15, ZBTB5, PBX3, PCOLCE, KIF23, TRPC1, ARHGAP35, SMAP1, DRD1, PLEKHA7, RASEF, C8orf82, FMC1, TXNDC15, PTK2, ZC3H12A, ZBTB1, RPLP1, TSC22D4, FAM111A, MB21D2, S100A6, ST3GAL6, CLDN12, DDB2, SMAD7, MT2A, BPTF, VPS37C, PLEKHA2, RPL15, ACTL6A, SHC2, RPS8, DLGAP4, LDOC1, PAGR1, BTG2, GALNT6, FSCN3, AXL, SYMPK, MRPS28, PHF21A, CPEB1, ESRP2, DLG1, PPIL2, FUCA2, ZFHX2, IL6ST, WDR37, TEAD2, AIMP1, ELK4, SLC37A1, ARL2, UNG, TBX3, PYURF, PHYH, SIPA1L1, NPNT, STK32C, YWHAB, CDC16, UQCC1, ZC3HAV1, TMEM91, FKBP9, INTS10, TEAD4, TMEM185B, TSHZ3, IFFO1, NEXN, GNAI2, TACC3, MICU2, VGF, PITPNB, ITGA3, CAMSAP2, CNN3, PPP6R1, BLOC1S3, CORO1B, OVCA2, GMEB1, TCF4, TSPYL5, ELAC2, TMEM17, ZFP36L1, LAMB3, JOSD1, CD2BP2, CDC42, XRCC1, HOXD8, TPRG1L, KAZALD1, RGS19, MPDU1, BAG6, ARF5, LGALS8, RALGPS2, H1-0, CLOCK, FANCC, LMBR1, SIGMAR1, ING1, CCDC97, TRMO, RETREG2, TARDBP, ME3, RBM38, BRD10, AEN, NRXN3, FADD, TRIOBP, ZBTB10, NNMT, RASSF7, YBX3, SERTAD1, KRT8, MEX3C, CCNJ, BORCS7, FBXL3, VWCE, DNAJC13, LRR1, RNF220, ZNF672, EIF1, IL4I1, ADAMTS3, OSBPL11, STARD7, CKAP2L, CHRAC1, DENND5B, MRFAP1L2, PPP1R13L, SNRNP70, TLE1, TFAP2C, EDEM1, WRNIP1, ANKRD50, SDC1, MRPS16, RCOR3, IRS1, KMT2E, INTS2, COQ10B, PEMT, TNRC6B, NUCLEOLIN, ADRM1, CFL1, POLD4, JDP2, RBM39, ARID2, SUN2, PPP3R1, GABARAPL1, MED22, BFSP1, MASTL, PRRT2, OTUD4, CHD3, LDLR, HOXC4, S100A2, STX4, RARA, LRIG3, RFK, WSB1, LDB1, RELA, RRBP1, ST3GAL2, MRPL15, CENPU, SCRN1, KIAA0232, EBAG9, SERPINB8, ARFGAP3, MAF1, NACC2, BTBD3, ABCA3, CCDC9B, TAFA5, SSU72, CRIM1, ZNF608, DUSP12, FTL, ABHD5, PALLD, QSER1, CCNO, E2F2, NBPF1, HMGB1, IRX3, PRDM2, MGAT4B, UBTF, ZNF592, CEP97, MSH3, RFX5, HFE, ARHGEF40, RAB5A, GPX8, NNT, SYT11, FAT1, DCAF5, AVL9, TRMT10A, ENDOV, MATCAP2, RNF111, ARRDC1, ECPAS, ARHGAP22, YWHAZ, ZDHHC17, LAYN, GRN, NCOA2, SNRNP35, HLA-B, USP4, KLHL17, ABHD12, CLASP1, TAP1, ITGB1, EIF4B, DCUN1D4, RO60, UBXN6, PDSS1, GAB1, MCC, SARS1, PAN3, BBC3, ZNF48, RBBP8, EIF4A2, STAMBP, IL32, UBE3A, AP1M2, GRB7, RTN4, MIER1, SPAG1, SUV39H1, AMMECR1L, CDC42SE1, ERGIC2, SACK1E, PIGU, FSTL3, DPY19L3, ARL6IP6, WDR1, SMAD5, SH3BGRL3, ETV6, TFRC, ZBTB43, CLSPN, FOXO4, ARHGDIB, PAXX, SP1, JAZF1, EIF5A, PTCH1, MROH1, PSMD12, CTDSP1, FAM114A1, ERMP1, ZNF337, RNF187, TSTD1, TPM2, BNIP2, PCGF1, RPLP0, VLDLR, E2F3, ATG5, NME2, ADCY1, PPM1A, HOOK3, NHEJ1, HCFC1, COX5B, GTPBP3, SETD9, COBLL1, ARMH3, ATAD3B, GADD45G, DUSP16, WBP1L, BAZ1A, MAP3K1, PPARG, SRBD1, HMGXB4, JAG2, HIVEP1, CASKIN2, RPL28, SCNM1, NDUFA6, RUFY3, CUEDC1, TRAM2, PAPSS2, TIGD2, ZNF524, SP3, NR2F2, SPECC1L, NPM1, GTF2I, TBL1XR1, PBX2, HK2, WDR48, MORF4L2, CDH2, DLG5, PLCXD2, ZNF316, SH3RF2, CYB561, EP300, JAG1, TIPRL, WIPF1, TTL, MDM4, ATP2A3, MRPL12, PCNA, ZNF467, ZBTB47, CENPM, MLST8, SBNO2, PRDM8, ELOC, PHF19, PDCD6IP, COQ7, TMEM200C, USPL1, GNB5, TCEANC, PLEC, TINF2, GINS3, C10orf143, UGP2, BOK, TFF1, ARSJ, GPX1, TBC1D12, PRKD2, MAB21L2, MYC, TSG101, MSANTD3, CDC37, SGPP1, SFPQ, PAPOLA, FKBP4, ZNF367, NFKB1, GNB2, NRIP1, COLGALT1, TMEM59, SOX12, POLR2H, CD63, ASXL1, ANKRD18A, ATG16L2, TRIL, ZNF768, POC1B, AP1AR, HTRA2, HYAL2, HDAC2, P4HB, SPTSSB, FST, ARL8A, UBQLN1, PHF23, OTUD1, RPL36AL, PIK3IP1, PCK2, SDC2, NFKBID, ANP32E, TNPO3, SEPSECS, PPT2, IRF2BPL, BCL11A, GLUL, GATD1, CCBE1, KDM2B, YY1, BCL2L1, PITPNM1, NDUFAF8, CABLES1, TNFRSF12A, INHBA, GRINA, SMTN, S100A16, SLC29A2, STK10, TTC3, PPP2R2A, PLEKHH3, IFT140, LRBA, PHKG2, ZNF800, HNRNPA3, STARD3, EVL, VAV2, FOXO3, SNX33, ITPKC, PPP1R9B, NFIC, RASA1, EIF4EBP1, SCRIB, NR1H2, PTPN12, BBIP1, FUT8, PPP1R35, ADI1, EFCC1, GBX2, HOXB2, BICD2, DCPH1, DDX17, ID3, PPP1R16A, SCHIP1, CD24, C21orf58, C1QTNF6, MRPL27, ROR2, SDR39U1, RFNG, ZNF837, ANKRD13C, MYO1C, PURA, CHPF2, EZH1, ZNF496, ENO1, ANKRD17, OTUD5, IGF1R, NUFIP1, CALR, NEDD4, KLHL24, TCP1, PIDD1, BACC1, ISG20L2, ZEB1, NOC2L, TGFB2, PCDH7, GTPBP2, SPSB2, PRAME, PIK3R1, NPEPPS, HNRNPUL1, EEF2, MKNK2, MRPL58, CXCL16, RNF6, FMN1, AMN1, WAC, ORAI3, ESYT2, RBM15B, DDX3X, YEATS4, HMGB3, BEX3, TNNT1, RBMS1, NIN, PHKA2, DPY19L1, FJX1, OARD1, VPS54, MTPAP, DDX39A, ZMIZ1, SGMS2, UBE2R2, ZCCHC8, NUFIP2, SS18, MRPL28, NUDT14, CBX2, RACK1, DHRS3, EEIG1, SOCS2, SMC5, MFGE8, SLC39A4, LMO4, CLMB, RASA3, KAT6B, DTWD2, ZNF766, ZNF432, SLC35H1, MYO1B, PDCL3, SEMA3C, LACTB, PKN2, ZNF783, PARVA, RANGAP1, CLIC1, ZNF697, ELK3, QRICH1, HOXC10, SLC1A4, EPHB4, ARL6IP4, RIOX1, RSBN1L, SLC39A6, ABCC10, EEF1D, NCOA1, USF3, HOXB9, PYM1, JAK1, CEP57, POLR1H, TMEM87A, CIRBP, PPP1R18, RNF213, HAGH, HACL1, NFKBIA, THBS1, UGCG, TMEM231, NIBAN2, ZNF33B, TPD52L2, BCAR1, GMPPB, MSL2, DCTPP1, TPBG, AP5B1, ARL4C, NANP, RPS6KB1, NKTR, ZBTB11, PCYOX1, TGFB1, KDM6B, SPHK1, SLC25A6, ETV2, TM9SF3, HNRNPL, ARAP3, DPP10, SFMBT1, ZBTB7A, SLC25A51, HLA-A, SPINT2, MTMR12, PNN, ENY2, AJUBA, WDR13, GPATCH3, ATP8B1, CHSY1, CLCN6, PPIC, ZZZ3, PSME1, ADAM17, VPS25, SLC44A1, SERPINH1, CHPF, EPHA2, EPC2, PNRC1, PLOD2, DIS3L, SPEG, DDR1, PLP2, COPS3, MBOAT7, H4C2, PLEKHA5, ASH2L, SHC1, SPRY2, RAB11FIP2, MAL2, ZNF215, ACYP1, PHYKPL, ANAPC13, YWHAQ, GALNT7, MYADM, PARP6, SEPTIN11, TMED1, COL18A1, EEF1A2, FBXO2, ANKRD12, HSCB, MCRIP2, SERTAD3, PFN1, GULP1, FHIP2B, YAP1, MISP3, THAP8, LRRC8D, SPCS3, AMPD3, HSPA12A, SPINT1, GFRA1, CPEB4, RPS20, SYS1, ITGB8, RUSC1, DUSP4, CDC42EP1, N4BP2, SLC25A24, SETD1B, CDIP1, PRMT6, GABBR1, IKZF4, ACADVL, SLC12A5, KLF12, PRR14, CDK6, ATXN7L3, USF2, KMT5B, RPS21, GGPS1, CEP135, ATXN3, SH3TC2, RMP64, ING3, ATXN2, RFX7, ZFP90, TBKBP1, NSUN3, SEPHS1, CETN3, ABI2, CACNG4, YARS2, STAG1, CCT6A, IL11, ZNRD2, PTEN, IQCJ-SCHIP1, CAPRIN1, TMEM237, H2AZ1, CGN, SKIL, MIPEP, AHNAK, FBXO32, PRDX3, KLF7, PPP2R5E, SCARB2, MCM7, REEP3, MIEF2, TRIB2, PTPN18, AKT3, RIC8A, CAPNS1, HERC4, ZKSCAN2, SLC25A45, ADCY9, BEX4, GDI2, FAAP20, ASCL2, FOXC1, HOOK2, LRFN4, EMP2, RBBP6, SPATS2L, ARMC10, CSNK1A1, MYB, FDXACB1, OBSL1, SCCPDH, N4BP3, SYNE1, INPP4B, ENAH, NAA35, CTBP1, CPSF4, H4C5, MAZ, CHRNB1, PCNX2, ZNF518A, TATDN2, HP1BP3, LSP1, SLC25A46, MARCKS, KHK, PNKP, INAFM1, MRC2, FAM174C, KCNC4, SLC7A2, RPL10, ATXN7, FAM13B, STARD10, APEX1, IGFBP4, HMG20B, PFKP, ZNF22, NUDT19, UBXN8, ZC3H7A, DAZAP1, DNAH5, SLC6A15, MICU3, RIN2, TMSB10, BRPF3, ZFAT, RSPH3, COL6A2, ZNF274, IRF2, SRSF6, SYT12, ITPRIPL2, GORAB, AIDA, TMEM18, YEATS2, PITX2, ZBTB14, FHOD1, AAK1, RSRP1, GPHN, SLC19A1, KPTN, DBNDD2, BTG3, CCNB2, HROB, CAPN1, CRCP, ALG9, TFEB, FOXN2, PRR5, PRPF40B, PTBP3, RAB34, UBE2E3, BRMS1L, TMEM242, MZT2B, KLF10, LAD1, SNX5, USO1, TUBGCP6, PRDM11, ACAT2, ADORA2B, POLR1G, LZTS2, MCFD2, GOLGB1, TMC4, COX17, NCF2, RPL36, VEZT, ELF2, LPCAT4, RFXAP, ZIC2, NDST1, ZNF516, ZBTB2, CKAP5, PRDM10, TMEM35B, ARHGEF17, STAM2, ANAPC15, FHL2, MEIG1, DZANK1, ATP5ME, BIRC6, SLC41A1, PAWR, PPP3CA, VEGFB, USE1, SAP130, ST3GAL4, ZNF668, P3H2, TUBA1B, DKK1, SEPHS2, COL4A2, CISD2, PEX14, METTL9, ZNF644, PRKCE, IGFL4, EFNA5, TCEAL8, PANK1, RNF145, GNG12, TXNDC5, METRNL, IRF1, TDG, WWP1, PCMTD1, DAG1, RPS17, IDI1, IDUA, OXR1, PKMYT1, IGFBP7, LCA5, SACK1B, RHOC, PYROXD1, TRIM28, RPP40, DCAF11, SRSF9, RREB1, PCBD1, MIDEAS, TSKU, DRAP1, TENM3, PCGF2, OGDH, EPM2A, NUCKS1, LAMA5, CERS6, WAPL, SLC25A1, TAPBP, SF1, MEIS2, GJA1, CCDC7, ENTPD4, RABAC1, JADE1, MAN1B1, TRIM33, WDFY3, MYEOV, SNAPIN, SH3BP5, TMEM64, ZCCHC18, PDGFC, MANEAL, DDX43, RPL7A, CDC42BPG, NASP, ADAMTS19, DPH6, ELMO2, SMIM13, C19orf53, CCNG2, RHOBTB2, BAZ2A, REV3L, NRBP1, TCAIM, SLC2A4RG, ELOVL1, MUS81, MMP16, GPRC5A, OMA1, EIF4G1, PDGFA, HLA-E, EIF4A1, THEM6, TMEM219, MACF1, ZNF384, HHAT, AMPD2, MSRB3, SIAH1, RAD51C, CDK9, ANTKMT, SGMS1, LTBP4, PDP1, PPP3CB, STX10, DNAJB6, MINDY2, TARBP2, NAV1, ZNF713, ACTB, TRRAP, TRIQK, TFE3, MTA2, BICD1, TMEM69, ADAM10, NUP35, RUNX1, ZFP69B, AK4, CREBRF, GSDME, MAPK14, PHF2, PIM3, RNF38, CLIP1, ORMDL1, BTBD9, SMPD1, C9orf40, NDUFS6, UBTD2, SRSF8, JUND, TMEM107, PDE7A, HMBS, DHRS12, U2AF2, GABARAP, SEH1L, ARFGEF1, METRN, MLLT10, CSNK1E, ARNT2, ZNF180, DDAH1, DOCK5, COPS6, USP9X, FOXJ2, CHD7, PLEKHN1, RHBDF1, PMEPA1, ZIM2, POGK, XPC, DALRD3, MANEA, NKX3-1, TPM1, EPC1, LGALSL, CCT2, TLE3, FUS, S1PR5, RPL34, RBPMS2, YAF2, GOLPH3, KHNYN, MRPS12, MOB1A, NECAB1, FOSL1, MRFAP1, KMT2D, AKIP1, LHPP, AKT1S1, CHTF8, CYSTM1, FAM110C, DHCR24, EPS8L2, SSH3, CCNL1, ANXA5, COX4I1, ERBB4, DOT1L, MLLT6, ATXN2L, CNOT6L, NFX1, NEK8, PLK4, RPUSD1, SPACA9, DDX11, MEPCE, CMPK1, BRAF, LOXL4, RAD50, NUDT22, CRKL, MEX3D, OCLN, PDE5A, MRPS7, CRYM, CAAP1, ADCY5, AMOTL2, WNT5A, NDUFS8, STN1, CENPH, SFT2D3, SLC3A2, SUMO2, RILPL1, AKAP1, MLPH, LANCL2, CTPS1, ZBTB3, PI4KB, ZC3H18, SATB2, HNRNPH1, PRDM1, RGS20, LTBP3, BCAT1, FNDC10, SFXN5, TIAL1, RARG, MIF4GD, POLE3, COMMD3, MED15, MEIS1, AIP, ARHGEF3, SESN1, TSPYL4, PLXNB1, NINL, BCL2L2, CXXC5, LZIC, ATP6AP1, CDR2, MCM4, MOAP1, TFAP4, MMP17, NFIB, EXOC2, TRIP11, VASP, CALM1, SHMT2, WDR4, MBTPS1, ATN1, XIAP, SIN3A, NFE2L1, MAPK6, PPP1R37, RHOQ, TJP1, LAT2, LRP11, TIMP1, ACAP3, LGALS1, RNH1, PHF8, SPESP1, SYNRG, HIF1A, PHLDB2, GNAQ, PSMD3, KLC2, MND1, ERCC6, TMEM150A, C19orf73, CDK17, UTRN, TRAM1, POGLUT3, CBLB, PRXL2C, TMEM254, PHC1, GNPDA1, ASPH, RNF19A, DNTTIP1, TYSND1, ZDHHC14

Column: 41588_2024_2025_MOESM3_ESM.xlsx-S9-Unnamed_4
Genes (1760): METTL1, ETFDH, HMG20B, ZNF335, CEP95, EEF1A1, DHX9, DTNA, PTPN3, PAPSS2, CYTH2, ENO3, SRSF9, TMEM102, ATXN2L, GPR27, ADI1, PPP1R12C, TNS2, TMED8, STARD7, LACTB, HSF1, VMA22, CELSR2, EOGT, DDX59, ABCB6, GFRA1, MRPS34, GNG12, NECTIN2, EIF4E2, OTUB1, CMBL, PDCD6IP, ESR1, HAGHL, DCAF10, FHOD1, EIF2AK3, VEZF1, EPHB4, RNF139, STBD1, PUSL1, MRPL14, KLHL21, LIN9, KAT8, MGAT4B, SRSF1, AHNAK, BCL9L, THBS3, AZI2, SHARPIN, VAPA, SMC1A, PUF60, EXO5, UFC1, EPB41L4A, LSM14A, UCKL1, ABI2, CDK10, ALG5, REPIN1, PCNX1, SETD7, TMED1, ASAP2, AMMECR1L, RABL6, ACTRT3, THAP6, NRP1, NDUFB1, CXCL16, NDUFAF8, OSGIN2, ENTPD5, PRR7, TUBB3, RPAIN, ITPA, RHPN1, STARD10, NCOA5, GFOD1, MPDU1, MYADM, LATS1, BCL2L1, SEMA4C, PKP4, MECOM, SPATA13, SF1, SMC4, NFKBIA, SLC39A9, CIMAP1B, PRDM16, LRP11, TARS1, RIPK1, TIGD5, FANCF, PIDD1, PAPOLA, CUL5, PJA2, FBXW5, NUP153, ZC3H14, SOX12, DDRGK1, PFN1, IDI1, PPP6R1, SLMAP, MAT2A, SKA3, SRP72, ISOC2, GOLPH3, BCAP31, IKZF2, UBA5, GNA14, CEP44, TRIB3, TARBP2, IMMT, FBXO5, MAZ, TPM1, JPH1, SIPA1L1, RNF6, CARD8, ARPC2, RESF1, NINJ1, PSMC2, RYK, TMEM134, ZNF423, HTT, ARFGEF2, MAPK1IP1L, CC2D1B, ALOX15, RNF19A, CUEDC1, CPEB2, GALNT6, LOC128125822, REV3L, CHMP4B, ALG2, H3-3B, ARMC6, SPEN, TRIM37, CUX1, KIFC2, ZBTB35, ANP32A, PCNX3, RNPS1, DUS4L-BCAP29, EML3, BAZ1A, STRN4, DNLZ, TUBD1, TST, POLI, SESN2, CATSPERQ, EIF5A, PPIG, ZNF630, LMX1B, GNAS, FBXL15, IL11, VGF, SAMD10, ANAPC13, TTC39A, KLF10, ZNF276, COG1, IER5, ARK2N, REEP3, ZBTB2, DSP, DLG1, MRPL48, ST8SIA6, DYNC1LI1, DOLPP1, LEKR1, ZNRF1, TMEM64, RPA3, PRICKLE2, GLUL, XRN2, ATP5ME, PMEPA1, FHIP2A, PNKD, HSP90AA1, PRPF40A, PPP4R3A, GET3, ERMP1, LSM1, COG8, LUC7L2, ZBTB21, SOX4, MIB2, DHX32, CABLES1, SFMBT1, ZNF707, TPM4, TIAM1, DUSP28, GABPB1, HLCS, PPP1R35, FDXACB1, MMS19, ARMC10, CGGBP1, FCHO2, ST7L, RABIF, RBPMS, PYCARD, PARP9, FOSL2, ZNF562, GBE1, MRPS2, ALDOA, SCRIB, RBM26, FOXA1, NBEAL2, AMN1, ARFGEF1, BAZ2B, PNRC2, LLGL2, C1orf122, NUPR1, PMF1-BGLAP, LRRC42, USP16, CTBP2, RUNX2, DNAJB6, ATXN7, RHOD, TLK2, TAF6L, SPIN1, NAV1, BLOC1S6, WDR37, PAWR, VTI1A, RPS21, TOE1, CDT1, RGL2, C15orf61, LUC7L, INSIG1, MIF, PTPN23, FBXL8, EXOSC4, FBXL16, SDR39U1, CDK6, JMJD8, TMSB4X, CFAP119, VPS36, HNRNPA3, GTF2H1, PABIR2, GSPT1, TSTD2, SBNO1, KCNK15, CELSR1, CNNM3, ELOVL6, SPCS3, ITGB1BP1, COX6C, ZNF487, VWCE, GDI2, TRADD, NAA38, FSTL3, OXTR, LENG8, ATP6V1E2, F12, WNT4, GATA3, CA2, CAMTA2, FXR2, CHPF, ZNF706, DCAF8, FNDC3A, IGF1R, AMIGO2, APRT, ORC2, S100A10, NMD3, ARHGEF17, ECH1, ZNF623, TMEM268, MIER1, CCNI, VDAC1, TM9SF1, UXT, COX4I1, CFL1, SS18L1, FAM120A, SYNCRIP, CFAP410, CD2BP2, MEIS2, FUCA2, HEXD, NRSN2, SREBF1, BTG1, LDLR, PIGW, CLDN3, PRDM11, MYG1, RFX5, MCF2L, SMIM10L1, ABCC10, HIPK1, CDC42BPB, NUP88, LOXL1, POU2F1, SNX5, GPATCH3, C9orf40, SMARCC2, SLC25A38, RAB1B, CHCHD5, ELOVL2, LY6D, FBXO8, ZBTB26, ATP5IF1, DUSP12, PLEKHJ1, CCNG1, NEMP2, TPBG, DMTF1, TMPRSS2, HIGD2A, GBA2, LASP1, ZNF740, BTG3, CTNNA1, EBAG9, ESYT1, CYB561D2, TAX1BP3, CCDC170, ALG3, HDAC4, SVBP, DDX39B, TMEM150A, BICD1, TMX4, CHRAC1, RNPEPL1, ZNF575, SPINT1, SLC22A5, MAPK15, ZFP36, ACTN1, POLR2H, ESRP1, U2AF2, TMEM167B, FBXL20, FMC1, DUSP4, PLEKHN1, YTHDF2, BBC3, PPM1D, XBP1, RCCD1, COQ4, NAXD, UBTD1, CCNL1, ZBED3, GINS3, CREG2, KANSL1, LRR1, EXOSC8, RPL12, MATCAP1, NFKB1, DDX43, WTAP, ENSA, ADARB1, ACOT4, HNRNPL, TP53, LNX2, GRHL2, WDR5, PRKAB2, FBXO45, ARL2, PAQR4, SLC12A2, CKAP2L, MIOS, SHC1, CORO1A, KLF3, NR2F2, TUBA1B, OVCA2, ZKSCAN2, CHMP2B, C2, CYB5D2, DSCC1, CES2, RHBDD1, MCEE, RORC, ZBTB1, GPC1, SAMD11, UNC13B, JMJD6, AP1G2, PACS1, MYC, TP53I13, PRSS22, RBM18, EPAS1, ISOC1, KLLN, HMGN1, INO80C, PDE4C, BRF1, CTBP1, ATP5F1D, LPP, RNF7, TATDN2, CSRP1, CLPTM1L, VPS33B, MCFD2, ESRP2, LTAP1, PSMD7, SENP1, CD2AP, RNF115, UBE2Z, SETD5, SLC35E2B, OGDH, CCDC77, MBD5, BORCS6, CRPPA, TNKS, MARVELD2, ZNF668, CIRBP, POLR2I, PANK2, PRKCH, SLC27A3, MFSD11, MOB3A, TLE1, TSGA10, KCNJ3, SEPHS1, ASB1, FUNDC2, N4BP2, NUCLEOLIN, COG7, SLC25A32, COA6, NANP, GPBP1L1, EPS8L1, NBR1, CNPPD1, KIAA0319L, RFXANK, SIX5, ARFGEF3, MBNL1, NT5C, LNPEP, PPP1R13L, FAM110A, NHP2, NXT1, ZNF2, CIP2A, RPS27L, EPS15, DOK7, INTS11, CLDN4, LANCL2, MORF4L2, BZW1, EIF3B, MED11, IPO4, CAPRIN1, DYNLT2B, HENMT1, ANK3, CDC42, DCTN6, AFF1, CHTF8, MORC3, TRPS1, ELK4, POT1, VMP1, ZNF672, RBM10, RPS6KB1, RBM3, HERPUD2, MBLAC2, IRF3, CFAP90, PSMD6, THUMPD3, ABHD15, ACTB, ABHD18, PPP1R14B, PKMYT1, SPATS2L, PTPN2, EIF4G1, CACNB3, GSE1, TGFBR1, JADE2, TAOK1, VPS29, SLC44A1, CDKN2A, PNRC1, ADAM15, TRAPPC2L, SLC6A8, ZNF165, BOK, DDX6, PUS10, PGM5, PEMT, TC2N, CUL4A, CD9, TEDC1, ATG13, MAP3K9, MLPH, ILRUN, PIK3C2B, NTPCR, FAM13B, DDX42, SF3A1, SEC24C, DNAJC21, ZNF407, RXRB, THOC7, RHBDF1, MAPT, MSH5, CHMP2A, MEIG1, INPP1, EMSY, IRF2BPL, FAM162A, TPD52L2, EEFSEC, GNG5, WDR43, MAU2, EIF3L, WASL, CBFA2T3, UNG, PLCB3, ISG15, B3GALNT1, POMT2, ZBTB7B, PI4KB, TZMP1, CFAP418, CPT1A, AAGAB, FADD, ZNF142, IST1, ZSWIM4, ZNHIT2, TCF20, JARID2, ZNF787, DIDO1, BIRC6, CCDC90B, ARHGAP11B, CREB3L4, TUBB, RALBP1, RDH14, MTA3, TET2, PTPMT1, PLEKHA7, LCMT2, CYP20A1, CLHC1, CD164, PTOV1, GIPC1, CENPL, BCL10, TMEM68, SGK3, YJU2, ABHD11, ANKRD28, YES1, POLR3K, DAP, GALNT7, DCPS, RO60, RSPH3, LAMTOR5, PHPT1, ADGRG6, ABHD5, NDUFB11, SETD6, CAPZA1, HDLBP, AP4M1, CAGE1, PGLS, MZB1, GFM1, PER2, EMC10, KLC4, VPS37C, PSMC5, THNSL1, RB1CC1, STK35, NASP, EEF1D, SRP68, ZZEF1, KRT8, EXOSC10, TPD52L1, PPDPF, DNAAF5, PANX1, SIX4, SARS2, DNAJC17, TCF25, ZNF561, PARD6B, CCND1, LYRM2, RBL1, ZNF460, THAP8, TMEM51, FAM161B, ING1, WDR46, GMPR2, FAM174B, UBP1, TRIP10, CCDC142, SUPT16H, PURA, ATP9A, LIG1, MSI2, GPS1, ATG3, TFAP2A, SEMA3F, YWHAZ, FKBP9, SMG1, ABCA1, LGALS8, RFX1, RASEF, MAPKAPK3, NGLY1, RAB7A, LRCH4, UTP18, FXYD3, IRS1, ARID1B, ZNF367, ASAH1, ZNF496, MBOAT7, TBCB, CCDC91, PLBD1, PPFIA1, PTPN18, ACAP3, DEPDC1, SMPDL3A, ZNF337, RNF167, ID4, DHRS12, RUFY3, SCRN1, UBQLN1, METTL8, REX1BD, CREM, NUDT5, MAPK6, TMEM125, C22orf39, QTGAL, NABP1, CHKB, ACYP2, NR2C2, HOXC13, ZCCHC3, NFE2L2, ZGPAT, EMP3, EED, CALM2, MBTPS1, SLC20A1, ZNF33B, NOP14, JTB, BIN3, NEO1, PSME2, CENPO, DCLRE1B, FUT8, PIK3R3, MYL12B, KEAP1, MEMO1, ITFG2, SDF2, NUDCD3, SPNS1, TOR1AIP1, ANKIB1, PCDHA12, ZNF692, SH2B1, FZD6, GNGT1, HNRNPAB, TET3, PPP1R15B, SARAF, NDUFB2, TMEM237, TSC22D3, NPNT, NFKBIB, GTF3C2, SPTSSB, DXO, ANAPC16, NSMCE4A, DNAJC30, USP5, ARPC1B, KIF23, TSR1, SGSM2, ARAF, HSPA12A, MED22, ARIH1, SMAD7, NHSL1, IRX4, RAB5A, PITPNB, CARF, DMAC2L, SSU72, CYP51A1, KCNK6, KAT7, C6orf120, RIC8A, YDJC, ATRAID, MYL6B, ICA1, NAA15, ERLEC1, TP53RK, SLC26A11, GREB1, POC1B, CDC42SE1, TMUB2, SOCS2, TFPT, KCMF1, STRN3, SEPTIN9, PCDHA11, ANAPC11, SSNA1, ZNF24, STXBP3, S100A14, RUSC1, SESN1, BCL7A, YY1, IFT122, KDM7A, DYRK1A, SLC61A1, BRD2, TGFB2, FAM111A, MRPL53, MYOF, CYC1, MYL12A, RAD23B, DNAJB1, EFNA4, NDUFAF6, DZIP3, DHRS3, SQSTM1, RNPEP, CEBPB, FBXL3, ACAT2, E2F5, SLC33A2, MIDEAS, MUS81, RAB37, PEX26, RPP38, ORMDL1, ZNF629, CUL4B, NUDT15, RPN2, MRPL51, ZKSCAN5, THG1L, WAC, ARPC5L, RNF224, ZNF181, ZNF696, EIF3A, NR4A2, BMP7, TMA7, ARF6, PDF, SAE1, RBMS1, GOLGA4, TMEM147, ARID1A, MISP3, PKM, EML2, MYO19, ZSCAN31, GSTZ1, PIGZ, LRBA, GUCD1, UGCG, DHX15, UBE2Q2, NDUFAF5, YBEY, DIAPH1, SLC4A2, WHAMM, DDAH1, MTIF3, TBC1D30, FBP1, CNPY3, SNAPIN, CHD1L, BFSP1, PHLPP2, GASK1B, FAM120AOS, TRIP11, RAD21, ZBTB38, PFN2, DPP9, CDKN1A, ZC3HAV1L, NADK, RDH10, FEM1B, GTF2A1, NR3C1, PXMP2, CLTC, SENP7, SRRM2, PPFIBP2, FBXO34, REEP5, MMGT1, UBE2D2, ELF4, CSE1L, RMDN2, TNPO3, YTHDF3, ATP6AP1, TMEM250, TPRG1L, PLPPR2, KIF4A, GSN, CEP170, CYSRT1, RPP25, DNASE1L1, ALG13, TSEN54, ALDH1A3, DCPH1, H2AC6, BSG, FAM217B, SMIM13, MIDN, NCBP2AS2, UFM1, NAGK, TRAF4, PCIF1, PNN, TMEM44, SCNN1A, CIZ1, CCDC92, LAD1, TMEM205, VTI1B, SIAH2, TBL3, KANK2, MLST8, PDGFB, RABGGTA, FAM221A, ATP2B1, COBLL1, GID8, IPPK, EPS8L2, PPM1A, FBXW11, CANX, RAC3, C6orf136, RHOV, POLE4, SLC39A6, YBX3, LRATD2, GDAP2, HRAS, RAB40C, RPP40, STAM2, PPP4R3B, SLC25A6, ALG12, ADAMTS19, FHDC1, RIC8B, PGGT1B, NFAT5, ENO1, TGIF1, GIGYF1, PRORP, CDK2AP2, MTFR1L, NF1, SYPL1, MARK2, SMURF1, GULP1, KCTD11, COA4, SSH2, SYNGR3, HOOK3, RIC1, ZBTB11, PSCA, ZNF518A, ZIC4, UQCC3, USP7, RELL2, TRIM25, ACTR3, OBSL1, TMSB15B, ZFAND1, DCAF15, DGKH, TRIO, RTL8B, GPAT4, MDM2, MXD4, ETAA1, SET, VPS28, RUNX1, TMPO, WAPL, FAM169A, PCBP4, THEM4, KHDC1, NPR1, RAB2B, MRPL43, CHSY1, ZBTB45, DAP3, KRT80, ARFRP1, RMP64, TERF2IP, RBM33, RAP2C, PGAP3, DENND4B, ATXN7L3B, ARCN1, GALNT4, CELF1, PPP4C, FNTB, CFAP92, TAF1B, UBTF, MRPL9, SVIP, DPAGT1, BRWD1, TPGS1, HASPIN, RHOBTB3, H2BC10, HCFC1, THAP1, TMEM254, DHRS2, CC2D2B, CCDC57, PRPF8, SHANK2, TFF1, SP2, ZNF114, ACIN1, ETV7, ANO10, MB21D2, IMP3, DOCK8, TMEM63B, RHOF, ZBTB43, KRT18, BRD10, TEAD4, NAPEPLD, PPP3CB, ST3GAL1, ATP5PF, TMEM242, DUT, SERINC5, TNFRSF11B, DDB2, BCL2L11, ZBTB10, NXF1, CD24, WDR4, TMEM43, LEO1, PCNT, ZNF653, AP1G1, ACBD4, ATG12, ENDOV, LRRC45, SLC38A2, ALDH16A1, FAHD1, MRPL49, EXOSC3, MYO1B, LRP10, NBPF1, TLCD1, SLC48A1, CAAP1, CYP1B1, LEMD2, PHLDA3, PACS2, FMN1, MRPL27, ELF2, THAP7, EEF1AKMT1, POFUT4, MYO6, TAX1BP1, GCFC2, MED19, SLC38A1, RGMB, MRPL41, MGAT1, ZBTB42, MRPL20, MTA2, SWSAP1, TAF5, FTH1, SAMD12, KMT2E, LTBP1, LTC4S, PRIM1, CPSF2, NSMAF, NHERF1, SYTL2, VPS26B, CDH3, CES4A, PABPC1, RAB14, POLG, TFAP4, SETD1B, CETN3, TRIM33, MCC, ISCA2, MON2, LIG3, C17orf67, TBC1D17, TTC7A, HK2, PRKACA, OXR1, ZNF687, SASH1, FAS, PDCD4, CMC2, EMC8, TRIM41, PDK1, MIS12, HEXIM1, PUDP, PDAP1, PRICKLE4, RALY, DOT1L, ZNF503, GLYCTK, FAM234A, STX4, ASH1L, IL17D, DST, RASAL1, NAP1L1, AP4B1, RPS29, FTSJ3, NUBP1, RAD1, TOB1, EHD2, RRM2B, HIRIP3, APPBP2, PNISR, MID2, CLIP1, TIMM29, KLF4, BTG2, CNOT2, ARMC5, PTMA, AUP1, SLC25A22, OAZ1, KAZALD1, LEMD3, CAST, CBX1, FBXO36, BANF1, PCID2, TK1, E2F8, C12orf57, CISH, SEMA3B, PAFAH1B3, RPL7A, ACTG1, DHCR24, NBN, NOP2, GLT8D1, ZNF746, HIF1A, ENTPD6, OSBPL10, MARCKS, FOXJ3, SLC25A24, SPECC1, CC2D1A, THSD4, TRRAP, NACC1, PRKAR1A, CERS2, FOXM1, FKBP4, FIZ1, TBK1, TMEM258, SLC35C1, MVP, H2AC8, ID3, HMGXB3, RABGAP1, CXXC5, DHRS4, FAM174C, PFKL, PLEKHG4, ZBTB25, TJP1, SNX11, RXRA, NECAB1, DARS2, RMND1, NGRN, TECPR1, PEX10, CTDNEP1, RIN2, DLG5, GFER, SEC16A, TRMO, WWP1, ZFC3H1, SMIM10L2A, MPST, ZNF410, SARS1, CACNG4, PRMT6, PPP1R3E, PCBP1, SPATA18, ZNF789, NT5C2, DYNLRB2, THEM6, MAPK7, SCAND1, CIC, METTL25B, P4HTM, NCBP1, BAG6, RPN1, IL4R, RRAGC, PPP1R10, FOSL1, TLNRD1, HNRNPH3, EME2, SFPQ, ACADVL, ADCY5, ZNF48, BROX, MCM9, PIK3IP1, IQANK1, SUPT7L, PDIK1L, UBE2M, ARHGDIA, TRIQK, ZNF703, SOX3, STMN3, JUND, HELZ, TMEM91, UBE2D3, ZFHX3, CNTRL, RBM25, POLR3C, PLEC, GOLGA8B, PPP2R3C, PYM1, APBB3, POLR1D, ANKRD54, CIB3, NFS1, MZT2A, MYL6, SH3YL1, MMAB, CAPN1, ASCL1, RNLS, RAB11B, BRPF3, DDX54, PPP1R26, TMEM178B, LRRC8D, TUBGCP2, TBX2, DNAJC2, CDK2AP1, NEBL, COPE, RGS20, CTDSP1, INO80D, PEX13, ZNF219, MAIP1, MSH3, PFKM, HNRNPF, SNX7, UNC50, ACOT2, RAB22A, DBNL, RAB27A, EIF5, SERF2, PLOD3, ZNF785, PTPRK, STX16, TNFRSF10A, IER2, NUTF2, BTBD7, MRFAP1L2, NRBP1, EPHA2, HCFC1R1, KIF9, COL18A1, D2HGDH, MMP17, MON1A, CMTM3, ISCU, UBE2D4, RRM2, IRX3, MRPS18B, ATF5, EPC1, ZNF383, CHMP4A, TUBGCP3, SLC7A2, IDUA, NRCAM, SAMD1, DEAF1, RSRC1, SACK1B, CD151, NKTR, RBBP8, N4BP1, EXO1, NEK8, AK8, ST20-MTHFS, STAG2, PDE6B, RAVER1, TNFRSF12A, VPS16, PDGFA, PPP2R5C, MCM3AP, CCDC33, ZMYND11, TNRC18, SLC1A5, AP4E1, PPP1R7, ATXN2, SMIM29, JUP, LRRC8A, USP32, IFT80, ELF3, PYGO2, PAF1, MASTL, PAN3, FLNA, ELP2, ADCY1, CUTC, UQCC5, PIGX, ARRDC1, RCC2, TRIM13, TMLHE, DARS1, ZNF296, DHX57, CHTOP, MEPCE, CKAP4, POLR3B, HEATR6, BRMS1L, SRCAP, ZNF529, MON1B, ZNF837, BAX, PBRM1, HDGF, CCT7, HNRNPU, HIP1R, CENPB, ADNP, MAP4K3, KLC2, SRSF2, RPS6KA5, PHIP, SETD1A, POLRMT, CAPN10, ITPKC, KCNK1, SP3, ARHGAP10, HEXA, ZFP36L2, DCAF11, ZDHHC3, BLOC1S3, CENPH, RBM4B, DBNDD1, MPHOSPH9, RALGPS2, LONRF2, GOT2, STOM, SCCPDH, SLCO3A1, MIEF2, ACTA2, IGFBP4, PARD3, PELP1, WDFY3, DTX3L, ZNF565, CYB561A3, CLN8, SLC12A5, RAD17, HNRNPK, RPL10, AZIN1, CD81, WDR81, DCUN1D2, FOXP1, CBLL1, ZNF524, FADS1, PTK7, VLDLR, LBX2, SLC25A5, SRSF5, UIMC1, MIPEP, GLCCI1, C10orf95, PTBP3, TSKU, DPP8, ATXN1, SLF2, APH1A, SLC20A2, THAP4, COQ10B, FAM149B1, SACK1H, DORIP1, VPS26C, METTL18, SMARCE1, ZBTB37, EXOC5, VAV2, AHR, RAB6A, EPCAM, HSCB, KICS2, HECW2, IDH3G, C2CD2L, DRC8, ANKRD12, YEATS4, ZHX2, SPAG7, DPY19L3, CS, SNX29, HTRA2, TSC22D2, DEDD, EVL, SRF, PRR14, ATIC, STT3B, CTC1, CTCF, H1-10, SLC25A21, INKA2, MAFK, GOLGA2, SMG7, RAI1, TRIM8, RPL7, ARHGAP42, UBAP2L, SCAF11, PTPRU, GOLGA3, SNRPA, ZC3H7B, HNRNPDL, UBC, PLCG1, PCDH10, RPS15, THAP9, RHCG, FAM193B, NUMA1, SPINT2, LPXN, CAPN12, SERTAD4, ICMT, DHX38, NFE2L1, CDC50B, MAD2L2, CCNG2, FOXD3, PATZ1, ZNF564, PPIL1, VAMP5, GMPPB, ZNF428, C11orf71, INO80B, RFNG, ROGDI, DKK1, PLD1, GABPB2, CKB, DCAF6, ERI2, MAP3K2, TMEM238, DOK1, PRDM6, NXNL2, NRIP1, CBR3, GLYR1, POLE3, TSLIG3C, CCDC59, ZNF598, COMMD10, S100A11, MUTYH, SULF2, SUDS3, ACOT7, CENPN, ARRDC3, KIF22, CDKN1B, GTF3C4, FAM177A1, TAF3, POLR2A, THRB, EIF2B5, MAF1, BICRA, MIS18BP1
